Paper: PMC6255978
Gene lists read by software from the paper's tables and supplementary files (Rummagene). Names were converted to human gene symbols, whatever the organism studied; row order is not kept.

Column: fgene-09-00527.nxml--Gene_symbol
Caption: genes with disease annotations in the curated data in DisGeNET are shown in Table **4**  Top 10 genes associated to diseases in DisGeNET (curated data)CLIP2IPWTGDSLRBAAMMECR1TMEM98H19MALAT1WDR11CMYA5
Genes (10): RBM12, ENTREP1, AIRIM, ZCCHC10, WDR26, FAM90A1, TMEM25, LRBA, TSSC4, SGTB

Column: fgene-09-00527.nxml--Symbol
Caption: genes with disease annotations in the curated data in DisGeNET are shown in Table **4**  Top 10 genes associated to diseases in DisGeNET (curated data)CLIP2IPWTGDSLRBAAMMECR1TMEM98H19MALAT1WDR11CMYA5
Genes (7): TMEM98, WDR11, AMMECR1, TGDS, CLIP2, CMYA5, LRBA

Column: Table_1.xlsx-Dark_genes-Unnamed_1; Table_1.xlsx-Integration_approaches-Symbol
Caption: and classification proposed by Chen et al. (2016) can be found in Supplementary Table **S1**  Comprehensive overview of the dark genes analyzed, including (i) modulation by individual chemicals and per DILI risk, (ii) current mapping status to gene ontology (GO) and pathways (several databases), and (iii) results obtained from different methodologies applied  Click here for additional data file
Genes (564): FAM217B, SELENOO, WDR26, MOB3B, CFAP69, BEX5, TMEM161B, NICOL1, PRAP1, TENT5A, GOLM2, RNF214, C1orf50, SLC38A12, TENT5B, PABIR2, KRT222, ANKRD40CL, GPRIN3, TMEM14B, SLC49A4, THAP10, LRRC37B, CCDC102A, FAM169A, KLHDC4, SMIM14, ZMYND12, ZDHHC11, KLHDC9, SURF2, GATD1, SAMD1, LSMEM1, SLC68A1, FAM241A, FAM229B, PTRHD1, C1orf105, ZCWPW1, TEDC2, TMEM39B, ZCCHC14, RBM12, TMEM45A, RDM1, HSPB9, NBEAL1, MAGEF1, OGFRL1, KIAA0232, ABRACL, NATD1, TMEM39A, TIGD7, LRRC57, HEATR5A, TMEM160, PXDC1, UBALD1, CALML4, MPHOSPH9, TTC13, IFTAP, C12orf60, ZC2HC1A, FAM117A, VSIR, BSDC1, PIERCE2, FAM209A, DEXI, TMEM9, ZHX1-C8orf76, CCDC28A, NBPF1, ABHD8, FBXO36, C1orf53, FILIP1L, PRRG4, NIPSNAP3A, TMUB2, BKGD, ENKD1, TMEM267, PDLIM2, RTL5, C19orf84, MANEAL, TMEM200B, GPANK1, FAM91A1, THAP8, TLCD2, FAM90A1, SMIM8, ARMCX5-GPRASP2, FAM177A1, ERICH6, LYSMD4, PCP4L1, OCIAD2, PWWP3B, TM2D2, YIPF2, C18orf21, ERLN, KHNYN, LRRC37A3, FAABTP, WDR11, C11orf97, LMBRD2, SLC35E4, FAM110B, TMEM69, CEBPZOS, CCDC15, BRD3OS, PRRT3, NPIPB15, C14orf132, PLEKHM3, PLIN4, C11orf71, ERVV-1, FAM216A, HACL2, TSLIG3C, LYSMD3, CDPF1, C17orf75, BIVM, CLRN3, ERMAP, WDR70, ARMCX1, SOWAHA, NXPE3, FBXO16, SPRYD4, BOLA3, TSSC4, NKAPD1, ZCCHC10, TMEM42, CCDC92, FAM220A, WSCD1, EPSTI1, C6orf141, CFAP36, C1orf54, GIPC2, SLAIN1, TC2N, DIPK1A, TUSC1, FBXO28, C1orf52, MATCAP2, ENTREP1, TLNRD1, CMYA5, CPED1, GARRE1, RUNDC3B, NEMP1, GRAMD1A, UBALD2, RNFT2, ERICH5, C12orf76, FAM219A, IQCK, HEATR5B, TMEM116, GASK1A, ANKRD16, ARRDC2, C2orf76, FOCAD, TRIM47, OCEL1, LRRC2, EML6, CCDC112, C2orf72, TLCD1, TRABD, PACC1, TTC39B, TMEM170B, FAM24B, TM2D3, C6orf62, MSANTD3, TMEM171, RMDN1, C5orf34, MAPK1IP1L, SGTB, C1orf122, ANKRD35, RWDD2A, ADISSP, TSTD2, RBP5, TBC1D31, CHLSN, FAM13C, ANKRD22, RBP7, CCDC43, VSIG10, BICRAL, C2CD4A, GLT1D1, TMEM45B, DNAJC25, RIMOC1, ACTMAP, SYAP1, SAMD5, TMEM25, LYRM1, EFCAB12, DNAJC12, SERHL2, YIPF4, TIGD2, TTC39C, ANKRD34A, PHYHIPL, TMEM184A, QTMAN, TMEM95, CYP2B6, MOSMO, LYRM2, ABHD18, TMEM54, TMEM163, FAM76B, CKAP2L, ANTKMT, MYO15B, TMEM243, LYSET, CMSS1, RSPH3, TMEM156, YJU2, ANKS3, C1orf162, C1orf210, TEPSIN, CCDC198, TMEM183A, LRBA, TMEM98, SMIM29, LHFPL6, ARLN, DIPK1B, TSPO2, TMEM52, TTC14, FAM234B, SMIM3, TTC23, DORIP1, GPATCH4, SMIM24, GRAMD1C, PLEKHH1, C3orf80, ATPSCKMT, TTC39A, TOR3A, TMEM50B, NRSN2, TZMP1, MCRIP2, CNRIP1, TMEM168, ARMCX2, PIERCE1, POU2AF3, TTI2, FAM111B, BTBD16, TMEM154, PHAF1, SMKR1, TMEM140, CCDC18, WBP1L, RSRC2, FAM149B1, JPT1, C8orf76, R3HDM1, GPATCH8, PGAP4, BORCS7, C1orf226, MFSD11, LRRC73, C12orf75, TBCEL, AFG2B, CCNJ, KIAA0513, SCAPER, INAFM2, JMJD4, FAM50B, SHISA4, OLFML1, TMEM245, UBN2, CYB5D1, SMIM7, CCDC9B, EIPR1, C17orf100, INTS15, TIGD1, ZC3H6, ERVMER34-1, FSD1L, SPATA2L, SPATC1L, SPRING1, HDDC3, SPATA31H1, AFAP1L1, SAMD13, TMEM106C, AMN1, TM4SF5, ANKRD39, UBTD2, WDR44, LRRC61, SLC35G2, N4BP2L1, ARMH1, FAM8A1, C6orf52, PRRC1, C6orf136, PRR15L, WDR54, RNF157, FAM43A, GTPBP8, TANGO6, TCP11L2, CXorf38, SPMIP4, MRFAP1L1, TMEM47, FAM222A, TLCD5, MAGEE1, CRYBG3, INAFM1, MNMIP1, R3HDM4, VSIG10L, TIMCC, C3orf85, ZC2HC1C, GSTCD, HSPBAP1, TMEM184C, RESF1, CCDC148, FAM167A, FBXO46, TMEM260, TMEM200C, SH3BGRL2, MAB21L3, PGCKA1, C9orf85, LAYN, SUSD3, C5orf15, UMAD1, ZSWIM5, C1orf115, SMIM15, ANKRD37, CYBC1, RTL6, GTPBP6, MSANTD2, MYEOV, ITFG1, NAT9, TLCD3A, BLTP2, TMEM92, TMEM134, HDX, VMO1, SHOC1, C11orf58, CLIP2, RWDD2B, LRRC20, TRIQK, SLC35E1, S100PBP, CFAP70, ANKRD46, LYSMD2, DEMA1, MSANTD4, SLX9, ZCCHC3, LAD1, C16orf95, SH2D5, TMEM60, YIPF1, MANSC1, CEACAM19, C19orf33, LANCL1, SPMIP8, FAM199X, SMCO4, ANKRD29, RUSF1, TPD52L2, ZSWIM6, TTC32, GUCD1, CCDC110, C2CD2, THEM6, GOLGA8A, FHDC1, LACC1, FAM174A, EEIG2, LRRC31, C1orf174, TMEM209, THAP3, PBDC1, THYN1, THNSL1, ANKEF1, ZMYND19, TLCD4, SEL1L3, MTUS1, AIRIM, C10orf143, NRM, TMEM187, TMEM192, GRAMD2B, ZFAND4, KLHDC2, ITPRIPL2, MTMR11, GPR137C, GSTT4, FAM131A, BOLA1, GON7, LRRIQ3, HSDL1, BEND7, CRIP3, FAM171A1, KIAA0930, LRRC75B, GLCCI1, TPPP2, ITPRIP, TMEM263, TANGO2, LDAF1, OSER1, MIX23, DNAJC22, LRRC58, CSTPP1, C11orf68, CLDND1, CDIN1, MTRES1, LRRC25, PDZK1IP1, C10orf88, CLMB, TMEM268, ZFAND3, C5orf22, BEAN1, CCDC77, CLXN, SMIM13, UBTD1, MT1HL1, UQCC5, SP140L, TMEM139, FAM193A, ST7, FIRRM, C11orf65, IER5L, FAM149A, C15orf61, FAM241B, C3orf52, CLIP4, HCFC1R1, C4orf46, C11orf96, TMEM169, YPEL2, AMMECR1, TTC38, TMEM158, SAYSD1, LNP1, AHNAK2, TGDS, CCDC149, AKAP19, CFAP68, FSAF1, GPR137B, TUG1, RTL9, BBLN, KRTCAP3, TEX9, C22orf23, DDX60L, MFSD6, IQCN, C19orf25, HRCT1, TRANK1, SMCO3, SANBR, R3HCC1L, MFAP3L, SMLR1, FAM114A1, ACTRT3, ABITRAM, CCDC51
